Paper: PMC6369543
Gene lists read by software from the paper's tables and supplementary files (Rummagene). Names were converted to human gene symbols, whatever the organism studied; row order is not kept.

Column: 12943_2019_953_MOESM2_ESM.xlsx-Table_S1-Unnamed_2
Caption: correlated with AXL mRNA expression in a lung cancer tissue biobank (GSE accession number, GSE4**2**)  Table S1. 935 genes positively correlating AXL mRNA expression in a NSCLC biobank (GSE accession number, GSE42127). Table S2. 137 genes negatively correlating AXL mRNA expression in a NSCLC biobank (GSE accession number, GSE42127). Table S3. Ontology terms enriched in the 935 genes that positively correlated AXL mRNA expression in a lung cancer biobank (GSE accession number, GSE42127). Table S4. Characteristics of patients (n = 76) with lung adenocarcinomas of our Tohoku University Biobank for the qPCR validation study. Table S5. Primer list. Table S6. Correlation of mRNA expression between AXL and genes encoding co-stimulatory/inhibitory molecules as shown by Pearson’s r. (XLSX 68 kb)
Genes (883): LYVE1, ITGAM, CASP4, EMILIN1, TCF21, DKK3, TXNIP, BTK, MYL6, FNBP1, ICOS, GPSM3, TAP1, EFEMP2, FPR1, TAGLN, PAG1, CYGB, CD82, GAB3, AEBP1, PRF1, CYBRD1, MFNG, PPM1M, CXCL10, HAS2, NCF1, NAGK, P2RY13, PLIN2, AGRP, PIEZO2, FCMR, PEA15, RRAD, HAPLN3, CD59, EXOG, PDGFB, SFRP4, FGD5, IFIT1, CASP1, HSPB8, MMRN1, SLC6A14, OLFML2B, GIMAP7, IFI44, RUNX3, PILRA, RGS1, FYN, PTGER1, ADAMTSL4, CCL4L1, MAFF, RHEX, MYL9, LGMN, DYSF, CD200, CLEC10A, MAF, RGS18, CAV1, GRAP, VAMP3, STX11, MCOLN2, SLAMF6, HBB, MGAT1, CD8A, LAT2, RUBCNL, GPR65, CCL2, NTN4, MYO1F, GPR132, CD5, COXFA4L3, CD52, TLR4, ILK, GLT8D2, KCNK6, AOAH, DMBT1, CD40, CHN1, TNFSF12, CCL3L3, RFTN1, ITGA5, SPON1, CALD1, EBI3, IFI30, ITM2A, SLC44A2, CTSL, PXDN, EMP3, APLNR, KLRB1, MYCT1, VCAM1, RNASE1, GRN, LBH, ANKRD1, ZCCHC24, ADAMTS8, CLDN5, RHOJ, COL6A1, MEF2C, SLCO2A1, TNFSF13B, TNS3, MFAP4, TNFRSF1B, TEK, SASH3, ACP5, CPVL, DPYSL2, PLEKHA2, C5AR1, MRGPRF, AKNA, MS4A14, GBGT1, TSHZ3, SPARCL1, CD300A, CCR7, CNRIP1, HTRA1, HFE, DOK2, MAP7D1, PODN, FCGR2B, NKD2, LHFPL6, FSTL1, NCF4, GPX1, TIMP2, CYSLTR1, CD48, HELZ2, LACTB, OGN, GADD45B, FMO3, C14orf132, TRAF3IP3, APOC1, FBXO6, CLEC5A, TMEM200A, ANTXR2, DHRS9, CLEC3B, MYLK, PHACTR2, IL18R1, C1orf54, HDC, SLC29A3, OLFML2A, PLCL2, CD33, P2RY8, RAMP3, ARHGDIB, GYPC, TM4SF18, NRP1, CYP27A1, OMD, RASGRP3, LILRB5, CD163, GAS7, VGLL3, SERPINF1, RGCC, SLAMF8, HAVCR2, CD27, MATK, ZMYND15, CD14, LRRC8C, TGFBI, AQP9, SCIMP, F13A1, SLAMF1, LRRC32, IL10RB, A2M, GBP2, CMTM7, CD80, CCL19, OLFML1, CPA3, RNASE4, MYOF, ISLR, ENPP2, LILRB4, PRAM1, PRSS23, PTGIR, PDGFRA, FZD4, CD37, CXCR6, PTPRE, VSIR, ITGB2, SP110, GPR137B, CCND2, LST1, PTPRC, FBLN1, PLAC9, TBC1D10C, IGLL1, TPM1, HOXA5, CAVIN1, SAMD9, RASL12, SMIM3, CD83, COL8A1, UBA7, KCNMB1, CDH5, CYYR1, CCL3L1, IRF1, ARHGAP31, S100A10, ACVRL1, SRPX, ARRDC5, FCN1, LILRA5, EMP1, ABI3, SYNE3, GIMAP6, OAS2, HCK, VASH1, CD209, F2R, JCHAIN, CHI3L2, GMFG, SP140, CRIP1, SLC2A6, CST7, IFI35, LMO2, TIPE1, TBXAS1, PPP1R18, ANGPTL2, MARCKS, COL15A1, FCER1A, ADGRE2, CD74, ANXA6, APBB1IP, IL2RB, HCLS1, IL7R, FCGR2A, C1orf162, INMT, IL2RA, VEGFC, MMP9, HLA-DPA1, ARHGAP25, SPARC, PDGFC, CX3CR1, CCN5, FCN3, LIPA, COL6A3, LUM, CAP1, C1QB, ROR1, CD81, VWF, CYTIP, GAS6, MOXD1, CLEC4A, EVI2B, SLA, TMEM51, DUSP1, GNA15, MSRB3, CD34, CD247, CD68, TBC1D2B, KLF2, GIMAP2, GBP1, LCP1, NKG7, LAMA4, KLF6, COX7A1, CALM3, TLR7, LTB, ARHGAP9, NBL1, MAL, SYTL2, RCBTB2, SRGN, LY6E, SAMD9L, IRF8, NEXN, VASN, PYHIN1, IGFBP7, ANXA1, APOE, ISM1, PLEKHO2, HMOX1, CD1D, UBASH3B, SERTAD1, IL2RG, PARVG, SCGB3A1, MAMDC2, COL10A1, DOCK10, CORO1A, CXCR3, FOXF2, HCST, MMP28, U2AF1L4, CDKN1A, SLC31A2, C1QTNF5, PLAAT4, MMP7, PIK3CG, MMP2, NRROS, HBA1, IL18BP, COL6A2, AHNAK, LYL1, THBS1, BTN3A3, ZNF521, SPRY1, RIPOR2, SPI1, MFGE8, CDC42EP5, HK3, FMNL3, C3AR1, SLC7A7, FHL1, CHST13, CDH11, IKZF1, SLC15A3, RASSF4, SLCO2B1, ARHGEF6, TRANK1, ELN, IFITM3, CD1E, TGFBR2, CD4, UBD, TNFAIP3, PTGDS, TNFRSF4, MS4A6A, GPR68, PPP1R16B, GIMAP5, TM6SF1, HLA-DQA1, IFITM2, ENG, LIMS2, HAMP, VNN2, IFIH1, ATG7, CTHRC1, ZYX, CFD, LILRB3, UBE2L6, KCNA5, ARHGEF3, ITGAL, EPSTI1, IL33, MYH11, PLA2G7, GFPT2, ADAM19, STING1, RHOA, CTSS, FMO2, HNMT, TSPAN4, IFI44L, MNDA, IFIT3, CD300LF, TWF2, CCDC170, SH2D3C, GLRX, CCL18, LY96, AQP1, AIF1, HLA-DPB1, CLEC14A, B2M, FCGRT, SDCBP, FAM162B, CD84, CCL13, BHLHE22, MCEMP1, CXCL12, GBP5, GBP4, PDGFRB, DSE, LRRC25, CYTH4, PRRX1, CAB39, EVI2A, PPARG, PTGER2, TRPV2, ANOS1, RAC2, CTSB, ADGRA2, CTSG, HLA-E, CORO2B, IL15RA, RAB31, RSU1, CCDC80, SUSD3, LDB2, CAPG, TMEM119, ADORA3, PAPSS2, CAMK2N1, EPAS1, IFFO1, FAM107A, FRMD4B, IQGAP2, LGALS1, SH3KBP1, ABCA6, CCM2, GPX3, RAB33A, GZMK, PTPN22, SOX18, CCL21, MAT2B, FGD3, IGSF21, APOBR, MAP4K1, LILRB2, CCL8, SQOR, MYADM, LPXN, COL8A2, MAFB, CD3D, PREX1, STOM, ACKR1, ESAM, PTGIS, GPR34, COL4A2, CCN1, CD79B, C1S, RASGRP2, VCAN, EGR2, GNGT2, C7, EVL, EMILIN2, BIRC3, CCL5, KANK3, NECAP2, IL32, RASIP1, COL1A2, TMEM204, HSPA12B, PMP22, ADAP2, ANXA2R, HLA-DMB, PLEK, SLC11A1, ANTXR1, SOX17, RGS19, CD3E, LY86, SIRPA, S1PR4, MSR1, CACNA2D4, ABCA8, PMEPA1, LY9, HLA-DRB3, COL3A1, SLC16A2, CST6, CCN2, ECRG4, OPTN, GAS1, TIMP3, MITF, RIPK2, CMKLR1, PRDM1, CMTM3, ARHGAP15, MOB3B, WIPF1, MT1M, SPOCK2, FLVCR2, PRKCB, DPEP2, PTAFR, LGALS3, EFNB2, CCR2, PSMB9, SLC1A3, WAS, AP1S2, FAP, CLEC12A, SLC2A3, STARD13, GZMA, MAN1C1, TNNI2, MXRA8, TNFRSF14, PGM5, HSPB2, ICAM3, VSIG4, ABI3BP, COL5A1, SVEP1, PTGS1, FBP1, CTSD, C1QC, PSTPIP1, FOLR2, SLIT3, MILR1, CD2, EBF1, FAM110D, CCR1, CLIC3, ECM2, RAB8B, PSAP, ZBTB46, ARHGAP30, LGALS9, RAB37, OLR1, INPP5D, ENTPD1, CCR6, CPQ, TPM4, MS4A4A, IGSF6, FRZB, CRISPLD2, HLA-DQB1, ADA2, HLA-DOA, TPK1, CPZ, GPR146, RGS10, RTN1, GSTM5, CD69, ADARB1, PODXL, CD248, C1QTNF1, PECAM1, CLEC1A, CXCR4, PLAC8, CD28, FGR, MRC2, GPR84, DOCK2, DOCK8, SH2B3, IL10RA, NABP1, VAV1, COL13A1, LTC4S, TIPE3, FXYD5, FYB1, OASL, TLR8, LPAR5, GLIPR2, FCER1G, JAM2, FBLN5, EFEMP1, ARL6IP5, ZFP36L2, ITGAX, PRKCH, RHOG, FRMD4A, SCARF2, LILRA2, CD300C, FERMT3, APOL3, ACTG2, GLIPR1, PDLIM3, NOD2, MYO1G, MS4A2, RRAS, LRRN3, TPP1, DPYD, C1R, CD86, FPR3, CTSH, NLRP3, NPC2, ITGA1, FGL2, SERPINA1, HLA-F, ANXA2, GJA5, STK10, HS3ST2, LAPTM5, LMCD1, CAVIN3, CST3, MS4A7, HEPH, PLSCR4, FUCA1, APOBEC3G, APOC2, S100A4, MRAS, CCL14, PRND, ALDH1A3, LAP3, PDE4B, DAB2, IFIT2, TPSAB1, RNASE6, OLFML3, CCL3, ADH1B, FBLN2, LAMA2, RAB32, ALOX5AP, CXCL9, ATP8B4, SLIT2, FILIP1L, ITK, CSF1R, FERMT2, MMP23B, KLHL6, OSCAR, C1QA, BGN, CSF2RA, RARRES2, ITPRIP, SLFN11, METRNL, TIE1, SNRK, PLA2G5, GPR183, PLAUR, RIN3, CD1C, BNC2, CTSO, PTTG1IP, PTPN7, C2, CD93, SIGLEC10, HLA-B, BST2, FES, IL12RB1, CIITA, KLRG1, LIMS1, TREM2, ALOX5, CELF2, RARRES1, ZEB2, IGDCC4, TSPAN9, LYZ, GNG11, TRIM22, SFTPD, FCGR1A, N4BP2L1, PTGER4, DPT, LITAF, HLA-DMA, RECK, GIMAP4, PLXDC2, SLC6A12, HSD11B1, STAT4, MLKL, CD44, IL18RAP, HLA-DRA, SAMSN1, PTPRO, TGM2, FGD2, ETS1, VIM, MGP, OSM, SH3BGRL, PLEKHO1, TAGAP, KCNN4, RFTN2, NFS1, LSP1, CYP1B1, PDPN, GIMAP8, SELENOP, HEG1, GIMAP1, CYBB, RHOC, MTMR14, GPR18, TYROBP, SAMD3, LXN, SYDE1, MARCO, ZNFX1, LHFPL2, JAML, TSPAN32, VAMP5, CCL23, GJA4, CD72, STAT5A, C3, SERPING1, GNG2, CD6, CCM2L, CD3G, FMOD, CD96, COLEC12, ANXA5, DCN, CD53, GNAI2, CNN3, CALHM2, FAS, SLC22A4, ICAM2, CTLA4, CD7, BTN3A2, HLA-DRB4, PPP1R14A, ACTA2, CTSK, DOCK11, RASSF2, GZMH

Column: 12943_2019_953_MOESM2_ESM.xlsx-Table_S2-Unnamed_2
Genes (117): NLRX1, EIF3B, POU2F1, SLC6A13, PKP4, FAM219B, UBE2O, DTNB, FAAP20, IGHMBP2, PCYT2, CNKSR1, SH2B1, ZP3, GANAB, UTP4, PTGR2, MNT, FAM219A, CLK2, PELP1, EIF3C, ZNF282, CELSR2, PIGX, PKD1, PI4KB, TBL1X, ACACA, ST3GAL3, BAP1, POMGNT1, LONP2, WDR74, ZNF133, CCDC120, PLXNB1, WRAP53, SLC4A3, EXTL3, KCTD11, ZNF408, POMT2, FAM3A, ZXDC, TAF6L, RTKN, FUT6, CDK10, PPME1, INPPL1, PRXL2A, AHDC1, DRC4, ILKAP, NOL6, PPP2R3A, PAK6, UBL4A, PACSIN3, NAT10, BANP, CROCC, RAB40B, ELAC2, LUC7L2, ANKS3, KCTD5, GID8, SPIRE2, COG4, PMPCA, OBSCN, OTUB1, RDH13, ARFGAP2, POP5, C1orf35, STOX2, DDX56, ADCK5, BEX3, DDX51, CCDC34, JAG2, CEP104, HRAS, DNA2, TRIM11, CDAN1, ZNF160, ZNF618, BRF2, CCNT1, SSRP1, URGCP, LYSMD4, MAPRE3, PEX10, ZNF629, ARHGEF16, RIPK4, GMEB2, PCDHA7, RUSC1, ZNF512B, ERI3, BRF1, SPTBN2, PHKA1, SURF6, CRHR1, IRF6, GDI1, MIB2, NSMF, CLBA1

Column: 12943_2019_953_MOESM2_ESM.xlsx-Table_S5-Table_S5
Genes (6): CTLA4, CD274, PDCD1LG2, CXCR4, CXCL16, CXCR6
